Paper: PMC4490780
Source: Rummagene, which extracts columns of genes from supplementary tables. Genes are given as human symbols even where the study used another organism, and not in the table's order.

Column: mmc2.xlsx-Supplemental_Table_1-Unnamed_2
Caption: more than one transcript and vice versa. These GR-response cis-eQTL bins are listed in **Table S1**  Table S1. List of the 320 cis-eSNP-Probe Combinations (cis-eQTL Bins), Related to Figure 2
Genes (146): LIN28A ACTN1 RBM23 SPOCK1 IL19 GANAB FAM171A1 NFASC BBX SLC22A23 SLC2A9 KCNN1 MPP2 CARD14 PHLDB1 GAS7 STX1A ACSBG1 TMEM176B PITPNM2 BDH1 ANXA6 STXBP6 ADORA3 CEP68 DENND2B TACR1 MAPK9 ADGRE2 TSBP1 PDE1C ACTA2 ADCYAP1 GAL3ST1 PAK1 TMPRSS4 FRMD5 COQ8B ERCC6 JDP2 PAQR7 FYN EMID1 GPR176 XCL1 KCTD13 ARHGEF11 ENTR1 FAM174C BLVRA RFPL1 SEZ6L2 SIRPB1 TSPEAR SV2B FOXR1 IGF1R ENTHD1 F2RL1 IL36B SLC38A12 SLC7A7 MFN2 MAK UGGT1 NDUFS8 ITIH2 SH3BP1 INO80 DISP1 VMP1 MYCBPAP HNRNPC RBM20 BSN PPFIA3 RPRD2 MED4 ELN CLOCK ERICH4 CHRDL2 MROH2B PPARG SLC41A3 ATP6V1A ANKRD16 C7orf25 TLR6 GALNT15 SLC2A13 KCNN3 RORA CDA PRKCQ PTPRF NPAS2 SYVN1 CFAP91 RBM6 GALNT18 ZNF554 MAP3K14 MASP1 GBF1 INPP4A DNM1 GAD1 ASL FAM117B GMDS CLEC4C ZNF799 CD53 MED16 ACP5 VGLL4 NRTN PHACTR1 VAMP2 COA1 POMGNT2 RASA3 SPARCL1 WDPCP BRD7 ZDHHC24 IL18RAP NID2 NANP SPMIP7 KIF13B CYFIP1 SEMA4A SLC6A7 CIZ1 PLOD1 CNGA1 SNRNP70 TCAIM UPF1 TRPM1 CYBRD1 CIMAP1A POLR2A DRC1

Column: mmc2.xlsx-Supplemental_Table_1-Unnamed_8
Caption: more than one transcript and vice versa. These GR-response cis-eQTL bins are listed in **Table S1**  Table S1. List of the 320 cis-eSNP-Probe Combinations (cis-eQTL Bins), Related to Figure 2
Genes (262): CTSW CDC42SE1 RPSA ZNF22 C19orf12 MPZL1 F2RL1 FOXC1 GDI2 ZDHHC18 RPS26 EIF4A2 KDM3B ACTR2 GOLGA8A SEC14L1 RPS25 CCT7 TOB1 SLCO3A1 SIRPA PEAK3 RBM4 FAN1 PRKAA1 INTS10 RPL7A NOSIP UBR2 IMP4 IGLL1 ZFAND5 CLC ZNF641 HACL1 IMPDH2 RAD23A WDR1 HLA-DRB4 DNM2 RASGRP1 ITM2B H3C13 SNRNP70 NOL10 MAP3K2 PAICS TBC1D9B FNIP1 RBM38 PRF1 MTMR3 CKLF GNG2 SDHA RBP7 CA4 GAS7 THBS1 RPS12 PAK1 TIA1 CFD MAK LAMP1 LGALS2 DPM2 IL1B FAXDC2 IFI30 VGLL4 OAS2 KIAA0319L ARPC1B COX5A PISD MCTP2 CD79A GBA1 ZNF48 SIRPB1 SRP14 IL18R1 HLA-DRB5 RPL14 ERV3-1 SULF2 OAS1 XBP1 COA1 SLC25A37 HMBS SMN1 NMT1 PLSCR3 NFIX NME1 KLF4 ENTPD6 FYN OCIAD2 GTPBP8 MFN2 CLDN14 BPIFA1 SPAG9 CCNDBP1 MVP SKIC8 MPPE1 ADORA3 NMT2 TPST1 CLDND1 RNF24 RPS2 MAGT1 HLA-DMA DYRK2 IL21R IRF8 DHRS9 ATP8B2 ROPN1B BFAR TMEM176A IGF1R PITPNM2 PARP8 UBE3A ATP5F1C COX17 RPL26 ANXA2 MAGEL2 KRT72 RPS27A CD74 ST6GALNAC4 CLEC4C TCIRG1 PPID RNF213 RPL29 ADAM8 PHACTR1 FAM117B RPL9 PGAP3 ZYX ACYP1 MUC6 GRB2 MPV17 PRKCB CDK19 LY6G6F CORO1A GNLY TBX1 NUAK2 RNASE6 SCIMP ANXA11 EXTL3 CYBRD1 PGD MRPL24 PDS5A IFI16 LRRC25 ZNF689 F2R GART ADCY4 ADD3 IMP3 SPP1 LRP10 PRMT5 THOC5 PXYLP1 ALPL GMIP SLFN11 LTB PELI2 RFX5 TMEM41B C7orf25 PAAF1 LCN2 UBTD1 CSGALNACT2 DDOST BTNL3 MAF PTEN GRB10 ZAP70 CDC16 LRWD1 NT5C2 EIF4G2 SLC7A7 PELI1 UBE2G2 RNF149 ANKRD22 LONP1 LSM5 NLRP1 IL27RA EIF4A1 MSRB2 PDCL3 DMC1 PSMB3 ABHD5 MRPL54 UBA52 PMPCA TM2D1 GPX1 HLA-B STAMBPL1 HMGXB3 CR1 CD96 SLC6A9 SUMO2 ENOSF1 RPLP1 PRKCQ POLR2I CD47 PPM1A HIGD1A ZBED5 KMT5B RPS6KA4 MOB3A F5 ABCF1 PAM RPL35A ZFP36L1 TTC31 SAT2 TIMM23 STK17B ATP5PB FZD2 CST7 FTH1 APMAP MKNK2 DYNC1I2 TAMM41 COMMD1 AKIP1 TNPO3
